Gene lists read by software from the paper's tables and supplementary files (Rummagene). Names were converted to human gene symbols, whatever the organism studied; row order is not kept.

Genes (1685): NMRK2 SH3TC1 GUCA2A ARL6IP4 THOC3 BTG2 CFL2 FHL3 TUBA1B ABI1 SNAI2 OGG1 RIMS2 GCN1 CKS2 TSN SLFN12L GJB3 C1QB MTCL1 ANKRD17 RAB30 CSF3R NKAIN1 RECQL5 ADCY5 SLC25A37 INPP4B KCNJ18 TMEM108 DCC STX18 PRNP SEPTIN8 PRR7 H2AC20 CMTM7 LANCL2 EMP1 PTCH1 UCHL1 UBE2V1 ESYT3 CRMP1 UBR2 ERCC2 DSTYK MMACHC VAC14 SPRY1 SGK1 CYB5R1 SYNE2 ARLN SPATS2L CELF5 PRR5-ARHGAP8 DOCK1 SLBP SLC66A2 DLL4 SPSB1 TNFSF18 BLOC1S4 DST IRF2 ASB3 UBIAD1 TRIM67 ADCY3 LAD1 RPL36 PSMB5 KPNA3 ARNT2 TRIO FAM131A DOCK5 KCNS3 ARHGAP8 IER3 ARHGDIA STRN4 FAF1 CSNK1D UROC1 TMEM255B BIN2 PLD5 ULK4 PELO TIPE1 ZSCAN20 TRAF3 ADCYAP1R1 MYO15B PGPEP1L CEP250 SOAT1 SCP2 AP4S1 GLOD4 CARS2 RIT1 GLT8D1 PGRMC2 GATD3 EPHA8 H1-3 AKAP5 NFE2L1 TAF1D FASN RBCK1 TMC6 LRP5 RAB44 VWA5B1 KCNH3 PHF3 TENM2 LAMA4 DAB2IP RMP64 PRDM5 SPTLC3 PLEC SLC2A4RG SETD7 DDIT4 RCE1 SLC35B1 ARHGAP15 MYLK H3C11 INA E2F1 CTSB PALLD CAMK1D CTF1 ZNF717 MED12L SRP68 DHX34 KCNA3 ADIG BTRC SF1 RNPEPL1 SFPQ CALD1 ZBTB17 MMP23B WNT7B LAMA3 LRMDA TCF7L2 SET APBB2 GBX2 ASAP1 RPL10A ASB1 IMPDH2 EMG1 SLC2A5 THRAP3 ASMTL RCBTB2 CKB RPS14 SPTBN1 UBC TRNP1 FAIM2 DCANP1 SNRNP48 NFYA SREBF2 QSOX1 ARSA GRAMD2B ARHGEF37 PLPPR2 TWIST1 GSE1 THBS1 UBXN4 GAS6 HIVEP3 OR2H2 MN1 ZBTB7A CETP NAA20 TOGARAM2 HSPB1 ADAMTS17 TIGD4 EPHA6 NDFIP1 C1orf116 ITGA3 SLA RPS6KB1 IL1A DOK7 CARHSP1 IST1 ZNF436 SPEG NHSL3 PRLH SCD ACTN1 CKAP2L MRPL33 GABBR2 KIRREL1 PCDH7 TRAF2 TM9SF4 ADAMTS4 KCNMB4 ACTB ACP6 KIAA1671 TIPRL FREM1 GTF2A1 MACF1 FLNB CDCA7L ADGRG1 ANK1 ZNF484 NPAS1 PLAC8 CCN1 RNF34 HMGB2 ATAD3A PODXL INTS9 FBXO38 ARL4C ARHGEF4 COL17A1 VEZF1 PSTPIP1 GJA4 INPP5A DIXDC1 SECISBP2 DAND5 LRRC24 CRIP2 SRSF3 ARHGEF16 NDST2 DNAJB1 LRFN3 IFNGR2 HECTD1 NIPAL1 POLG2 SUMO3 KIAA1217 VDAC3 CFAP44 BMP3 CREG2 C11orf87 NOL7 VEGFC TBCEL RINL AHNAK2 GPR162 MYC ZBTB4 JPH3 SAMD1 TFAP2E BOK DDX6 CCDC182 NAT2 SMIM12 CDKN2B SSBP4 TRAPPC5 USP1 PKNOX2 PAPSS2 AASDH CD300H LARP1B SLC2A6 FNBP1 GALNT3 NFU1 STARD8 FGFR1 RAVER2 IRF6 IGF2BP2 PPP1R36 TPM1 TMEM221 STK25 TSNARE1 PRDM10 D2HGDH MYOF PLOD2 TCTN2 KCNT1 BMP8A ATXN7 TMEM114 H2AZ2 TAF10 SIGIRR KDM7A BIRC2 ZNF575 TRAK1 MYH9 BCL7A RNF17 ADAMTSL2 CCHCR1 RHOT1 PPP1R12C SEMA4D UBASH3A PTH1R KLC1 ZNF608 HTR2A TRIT1 CLMB URI1 PRR35 HES4 ARHGAP39 GDF11 C7orf33 PRKCI SHFL TSPO ST3GAL2 OLFML3 ARPC1A KLF13 H2AX CCDC85C RPS6KA2 CRLS1 PLK1 NCOR2 SH2D4B BCAT2 SLC11A2 SLIRP PDS5B WDR38 FOXC1 H4C16 ANKRD53 ROBO1 TSC22D2 JUNB RTL6 MT2A TMEM92 TRPM2 HMCN1 ZNF383 EPCAM ATP1B2 PKN3 RHPN2 TMCC3 LETM1 NBPF8 MMP24OS KCNAB2 PRR5L SLC35F3 NR2F1 SLAIN1 S100A6 C14orf180 FUZ GRHL3 ARID4B BAIAP2 SPP2 CASQ1 TNFRSF12A CSF1R ZFAND2B TENT5C UBP1 DMPK ARHGAP12 UCN3 RIC1 CSTB RMC1 NOG GPAT4 MRGPRX2 METRNL B4GALNT4 ZNF280D FBLN1 IPPK H3C4 MICAL3 VEGFA SLC9A2 ACTG1 ARHGAP23 ANXA1 NTNG2 INSL5 SH2D6 PRR19 ASTN2 UBL4B GATA2 ETS2 WNT2B ERG NPM1 PHC3 RSU1 GPR3 SLMAP ANXA2 DSC3 CCL3 ALKBH3 MACROD2 ODF2 RABGAP1L GID4 FLOT1 CD55 GDNF IFITM10 NT5E CERT1 LMNB2 SLC38A2 CD151 SLIT3 ALOXE3 RCOR2 NDUFS7 CYP1A1 MTFR1L BMAL1 TMCC2 RNF225 GPX1 PDP2 DENND2D GALK1 DHX16 NETO1 ICA1 PRDM8 ARTN CEBPD DUSP1 ST8SIA3 SLC22A7 GTF2I GSC2 GADD45B EXOC6B CIMAP1B CABLES1 FYN SNRPC ZDHHC7 SOWAHC PRKACA PA2G4 ADAP1 SCAMP3 TRIB1 TTYH1 INAFM2 H3C1 TACC1 GSG1L TTC3 CPNE2 TLX3 COPS8 RNF103 ST7L TRAF7 TSKU INTS6 SNX29 TRAF3IP2 KIF14 C19orf12 DNM3 SFN FGF12 GPHN SHANK1 SACS MFAP5 RND3 NFIX RACGAP1 FIRRM MKX CBFB STT3B ZNF606 ANO1 S1PR4 ZNF668 MRPL15 PPP2R3A C3orf22 UBE2E1 JUN UBR1 MFAP2 DAO GRM5 NMNAT3 PACRGL SLC45A1 SHANK2 HSPD1 TOP1 TOB1 KISS1 FURIN SLC19A3 ZNF580 YWHAB AGRN MYBPHL DGKB ETFB TTC39A C9orf152 DCLK2 LRRC20 CCDC88C VXN EGLN3 SIK3 DNAJB14 PTK2 SMAD6 RNF217 EFEMP1 DCN WEE1 H3-3B RARA NRXN2 PON1 GFOD1 PIGZ NDUFB9 MAFK NPR2 DENND4B CES5A TMEM185B SCLY RAB7A S1PR3 HS3ST2 RCC1 NFATC4 ZFP36L2 SH2D3C SELENOM ZFP36L1 TBC1D2B SERP2 DHFR2 RPL8 TPTE ABHD16B PCP4 IER5L SPRED2 CDH11 HS3ST1 ISYNA1 SERGEF VMA12 IL15 RCOR1 TBC1D16 RIN1 PKP1 ASPHD2 AKIRIN2 DSN1 ADSS1 RAB24 MPHOSPH10 APOA1 PSMB2 PHF13 ANO10 GPA33 TNR DYSF ZFHX3 DEFB1 CWC27 GAS2L1 CLUH ERVMER34-1 CD68 TSR1 HCN2 HIF1AN LOC102724652 TMCO2 LHFPL6 ZNF395 CRYBG3 NPIPA7 PDGFB SLC25A11 GRHPR SPATA31D1 STAG1 H2BC5 RPL17 TET3 FUT5 TTC7B GLS KLF7 QTRT1 UGCG COL6A3 MFNG CACNA1I PTHLH ARRDC2 PLK2 TUBGCP6 HNRNPC H4C12 SAPCD1 RSPO1 FOSL1 FBXO22 ADGRB2 ADAMTS9 ASGR1 SIRT4 SYNJ2 GCNT4 DBX1 CSNK1E SLC38A10 GPRIN2 SIRT5 XYLB PTMS LAMB3 SNTB1 LRRC4 DOK5 RGL2 FAM181A NUCKS1 RNF44 LNPEP CARD10 CAPN12 ARHGAP18 UBE2W WSCD2 TMTC2 TGFBR3L SYK RAP2A CAV2 BZW1 VAX2 NDNF FGFBP1 CCDC92B ABCB10 SLC39A10 MBD1 BAGE FOXP1 EXOC7 KLF6 MYO7A GAPDH GRM4 NATD1 FAM78A PELI1 SAMD14 SIM2 DVL1 RPS13 GOLT1A TRIM11 ELL KRT6A GPS2 WNT7A DSCAM CSNK2A3 CGREF1 FBXW2 PPFIA3 LMF1 ECI1 ZSWIM6 ACSS1 TXNRD2 KIF5C CSF1 MTHFD1L CRYAA CEP192 S100A2 AREG CHST15 RPS29 TMTC1 LRRTM3 FHL2 FTL OR5B21 FAM204A KAZALD1 RASGEF1B SLC7A5 GPC1 SELENOF PLEKHA5 USF2 ETV4 FAM20B GABRR2 KRT5 ZNF860 CACNG1 ROPN1L PXDN TIMM13 TBC1D3C PSMB1 JDP2 ESPNL FSTL1 CCND3 TMEM40 SLC36A4 SNX19 CEP19 CEP135 INPP5E TMEM120A SRF AK5 KAT6B AKTIP CRYBA1 ALS2CL MICAL1 KLHDC2 USP44 GINS2 BBC3 CHRNB4 FSCN1 TNFRSF10D GSS DOP1B GALE RPL26L1 EMX1 CADM4 GOSR2 SGSH ARMH4 RAD23B TFAP2C NOD2 EPHB2 PRMT8 OGDHL EIF1 LAMC2 KLHL29 ALK ADAMTS1 MED15 ZNF276 GNB1 KRCC1 HSH2D ZNF827 CXXC5 RIMS3 GARNL3 LRRC37B ABCG4 TRPM3 F3 TBX5 SECTM1 ACTL7B C14orf132 SLC2A9 RORA TRIB3 LTBP4 CYRIA SNPH SDC1 PPARGC1A FIBCD1 FBLIM1 TAF4 ASAP2 RPP25L UBE2QL1 PTPN14 CD300A PLEKHM2 LPGAT1 HAP1 CPQ EDN2 ACBD5 TUBA1C RASAL2 OSGIN1 SSB A4GALT PDE2A SMIM24 UQCC1 TNFRSF19 DAOA CDK5R1 DAPK3 KIF21B ATP6V1D BIRC6 PDGFA TMEM196 NME2 SNAP47 APOL5 STK40 ANAPC4 CIDEA ASB5 ZNF513 TANK RPS15 SHISAL1 CCSAP KY LRRC4C TMEM121B NTMT1 LGALS3BP LIMD2 CNOT11 DIRAS2 TPRN NUB1 RARS1 WDR62 MPND ADIRF SEC22B DDAH2 PYGM PAX5 TMCO4 XRCC5 ANP32E POU2F1 BLACAT1 MAST1 SPRED3 BTBD19 DPM2 OSBPL9 ZNF543 AMN ZNF266 MLLT1 SRPK2 TMEM119 LHFPL7 C1orf159 SSUH2 IGSF9B CSMD1 PRCD SLC7A10 ZMYND11 DIAPH1 MIDEAS WNT10A H4C11 AXL PDE4D PTPN9 LTBR NOC4L SPARC XPO1 CMKLR1 ASIC2 LMOD1 RPS9 SOX2 USP19 TTC16 SLC5A10 KRTAP13-3 PACS1 TRAF1 SERPINB5 NRSN2 REPIN1 HMGN2 MSRB3 NPS UTP11 ST18 DLX3 ITGA9 C4orf33 GOLM1 CASTOR1 SDR9C7 PLEKHG3 PBX4 NR5A1 RASA3 PRKCH PLAC8L1 MMUT THRA RPL4 FEZF1 MUC13 SNX32 SPRYD3 SHH HMOX1 NUFIP2 NAGPA FRMD4B GPATCH2L BCAR3 ORAI3 MYBBP1A TUG1 PDZRN3 SLC25A6 PARP2 TMEM242 CRYL1 SPHK1 TMBIM6 ZNF277 GDF5 NFATC2 CDH23 PRDM1 MARCHF7 PIM1 SLC4A4 AVPR1B ZNF12 DUSP3 GAPVD1 SLC30A2 KL CADM1 H2AC4 REX1BD PHTF2 TRAPPC3 B3GALT4 SH3D19 C6orf136 CAMK2D SDK1 PKP3 NDN C18orf32 SCAI ZNF114 FGF8 EPHA2 PITRM1 PLAU FST KRT80 GATA3 WIPF1 CCL17 ADISSP TTC39C VWC2 CCL25 CCDC90B GLS2 POLR2L CELSR2 HMCN2 KCTD15 DGKA JARID2 RBM39 DMWD KIF23 BOC REEP6 GTF2IRD1 EEIG1 KDM6B EFNB2 HERC1 MTNR1A CAMK2A SRPK1 ACKR3 ZNF572 S100A10 TNS4 PTPN3 MNMIP1 AGPAT3 NAB1 CDC42EP1 TANC1 TWIST2 TFCP2L1 CHLSN AGAP2 RPS3A HS6ST1 MYB P2RY11 MMRN1 COL22A1 INHBA TRABD2B LZTS3 NOP53 TICAM1 SMOC1 FBXL17 FGF1 FOXO1 UBE2Q1 RUNX1 RFX8 CDIN1 TNFRSF8 DPP9 POLDIP3 RCC2 NCAPG2 FAM149A PTP4A1 ARFGAP3 STK31 NUAK1 CIAO3 H2BC12 TLE5 DYNLT2B EPS8L1 JAK3 SP1 TM6SF1 CDC5L TRIB2 DUSP6 HMHB1 MRPS25 SYDE1 AP3B2 AKAP19 KDM4B HEG1 OPN5 TRPV4 LMO1 IFFO2 CALB1 MICAL2 CENPF DNA2 RHOU STK11 ITGAX RPS5 LRRN4CL SCRIB CLMN DPY19L4 LHFPL2 FZD2 GLIS3 JADE2 RPH3A MAPT TTLL5 ETNPPL CAMTA1 RILPL1 ZNF511 RXFP4 SLC1A3 APPBP2 GABRR1 KRAS PXDC1 KCNV1 DOCK10 CACNA1A SHISA7 LDHC RPS26 HPCAL1 FN1 SCML4 ZBTB38 CDH7 GSX2 COQ8A SEPTIN9 CCBE1 MCAT VDAC1 MSMO1 LIMD1 PCBP4 LBP MDFI BNC1 MNAT1 SS18 TSEN15 PSD4 IGF2BP1 RYBP UBAP2 ZAR1 C2orf69 CDH8 SALL1 MRPS6 FAM177B LGSN RAMP3 BCKDHA CABP7 SHISA9 MPP7 TTLL4 NEK6 TNFRSF1A TTC22 FOXE1 HMGA2 PDE9A DPY19L2 DYNC1I2 P2RX1 MAG ZNF169 MACIR HSPA9 SLCO3A1 CCNDBP1 SP3 HOXA6 CDHR1 OAS2 FLRT2 ENOSF1 HNRNPA0 MAP2K3 RPAIN DRG1 RBL2 THBS2 ABCA1 RPS19 BCAM SLC25A28 JMJD1C FAM241A SH3BGR RASSF10 PARD6G FADD WAPL MIDN CAVIN1 DIDO1 H4C13 BAZ2A MYOZ3 TBX3 TRIM32 GHDC PHACTR3 RPS6 TRAF3IP3 GMEB1 PICALM ARHGEF3 TMEM63B CREB3L1 DHDH DHX29 TRIM17 PITPNA RPTOR OCA2 CD99 HNRNPAB MATR3 TRIM29 PRDM2 RAVER1 RABL6 OAS1 PANK4 IFNA2 SRA1 SH3BP2 KIT ZBTB10 UPP1 VSTM2L NTM RPL32 MAF CYB5R2 FARP1 PSMA6 APTX SPATA7 HES3 C2CD2 RNF180 KCNJ6 KIFC2 INKA1 TPM4 SC5D WNT6 TRIM65 PCSK6 COX14 DUT ANK2 IL9 ZFTA SEC61B GAS7 USP30 MESP1 CBX4 KCTD11 RELT CDC14C PRR23E CREB1 RASGRF1 PPM1B PSEN2 JUP FCN1 HNRNPUL1 GOT2 CRYBG1 MKNK2 ARF5 EIF4EBP3 PANX1 NR4A2 JAKMIP3 ARHGAP40 MYO15A PSD2 F11R NPY4R2 NPY4R CACNA2D3 PRKG1 EPHX2 DCTD RAPGEF4 S100A11 ANAPC7 MECOM DCAKD DGKH NMNAT2 COPZ1 KRT14 PPP2R2C RTP5 SP4 TRMT11 ZSCAN5A COX7C PCBP1 DNMT3B NANOS1 PDYN SARAF TSHZ3 LRATD1 SLC38A1 EPPK1 KRT17 COX6B1 ZNF267 MCFD2 PIAS1 CDH1 FHOD1 FCMR NSG2 LY75-CD302 PRKAR2A RALGAPA2 TFAP2A PSMB10 CAVIN3 COMTD1 C10orf120 HSPB2 DUSP7 CIC FAN1 CETN1 CCDC171 FAM163B INAVA MMP14 MTSS2 MAPKAPK2 DIP2C H2BC21 RTN1 CRELD2 USB1 SYDE2 PTPRM C4BPA GNG13 TKT RAET1E RYK PGPEP1 SFXN4 SLC9A1 CCDC91 ITGB4 CRK SALL3 H3C8 EVA1A RHOA CLSTN2 RIPOR1 DCUN1D5 HMGCR WDPCP EEF1A1 SEC24C ALG12 C17orf107 CREB5 GPBP1 KLF4 ZFAND5 CYP26B1 SLC6A1 TARBP2 CCDC81 LRFN4 PPIAL4D FBXO16 ERV3-1 MAP2K7 SLC7A1 PHLDA1 PLXNA1 CTSZ TYK2 TLN2 RHOBTB2 ZNF180 PLCL2 MYO10 MUC6 ARK2C SNX33 HRAS PCED1B SYT2 NOL4L SZRD1 BCL2 EPHA4 MAP3K14 RIN2 IQGAP2 HDGFL2 USP43 TMSB10 ATP12A ZNF599 CTSL ZNF716 EPC2 PTPRS PGF SLC35D4 AHCYL2 TCF3 TMEM213 SHQ1 STK24 COPS3 GOLPH3 ADAMTS14 HSPA8 ALDH8A1 KLF15 PAPPA2 PKM ZNF550 UPP2 FAM53A SCARA3 KRT8 CYB5B SLC3A2 AGPAT4 LIME1 SLC2A7 MBP CYC1 C1QL1 DAP3 ALDH1A3 KCTD10 LRRC9 RICTOR MEPCE ATOH8 CTNNBIP1 CDKN1A SLC14A2 KCNN3 MINAR1 SURF2 CHAF1B KLF16 TBC1D2 TSSC4 CTNND2 GPRIN1 EPB41L1 GASK1A PPP6R2 SYNDIG1 LRRC75A TPPP MDGA1 ABCA3 ATF4 NOX5 TUBB6 NFATC2IP UBE2K SVIL FLT3LG TNFRSF25 COBL PARP12 NEURL3 CCND1 HIF1A IGFBP4 UNC5A ZW10 ADAR SDC3 GRB14 GPR15LG SIGLEC16 SERP1 PRRC2B IRF2BP2 RFC3 TMEM135 CDH4 SYT7 ATXN1 OTOS EFCAB14 ZBTB24 KIAA1549L MFSD2A TOM1L2 LRCH4 TBPL2 PBX3 INSYN2A H4C8 ESRRA DLC1 PPP4R3A CCN2 TNFRSF21 H2AC16 RNH1 NR1D1 HCN1 H4C3 KDM1B CHMP2B CCN4 CFAP54 CACNG2 FCRLB GNAQ ALOX5 FBXL22 AUNIP CELF2 ZNF430 CCDC28B RAB8A SEPTIN4 EXD3 NOAZFP CUL9 ZNF263 FOXD1 CDC16 ELFN2 CCR7 RPS6KA4 NRG1 DDX5 CHODL VPS51 USP47 FPGT AJUBA JPH2 CRACD MSI1 ZFP90 CTSW GPX7 PISD CA10 ZBTB14 MDK EXOC3L4 SSX2IP UBE2U LARS2 SLC37A1 CDH13 GADD45A HIPK2 WNT9B NR1I2 ARPC1B SLC5A3 RPL19 HSPA5 DNAJB6 SUN2 FOXK1 VAV2 COL7A1 S1PR5 FXYD6-FXYD2 WWP2 BCAS4 CERKL RALA TRRAP TMEM127 TFAP4 KLHL5 TMEM178A ALDOA PCDHGC5 CRY2 MYO16 ZSWIM5 CFAP300 CHSY3 HERC5 CCDC102A CD9 AMIGO3 HSP90AA1 ELAVL3 SERF2 SH2B3 RAD23A VAPB JCAD ST3GAL1 CAV1 SH2D1B EGFR SH3BP4 PVALB FGFR3 ARHGEF2 SOCS3 PARP10 CD5 ATP2A2 HMGCS1 ADGRL3 GRIN2D LGR6 YAE1 FAT2 NPSR1 PDE3A TFF3 DELE1 SLCO4C1 VSX2 CES2 KIAA0586 PEPD NLRC3 PWWP2B SH3PXD2A RNF169 LINS1 HMGB1 APOBEC4
Column: pbio.3001378.s007.xlsx-Sheet1-Unnamed_6
Caption: assembly, regulation of mitogen-activated protein kinase (MAPK) cascade, and cell–cell junction assembly (Fig 3B, **S3 Table**)  ChIP-Seq of HNRNPL in proliferating keratinocytes.List of the genes bound by HNRNPL including the coordinates where the peaks were found. ChIP-Seq, chromatin immunoprecipitation sequencing; HNRNPL, heterogeneous nuclear ribonucleoprotein L.(XLSX)  Click here for additional data file

Genes (69): ADAMTS9 MMP9 LAMC1 LOXL2 TLL1 MATN3 MFAP5 PXDN ITGA3 MMP2 LAMA3 TGFBI COL6A1 ITGB6 MMP19 COL4A2 MMP10 CAPN2 DAG1 DDR1 LAMB1 ITGA5 AGRN TNC ITGA6 FBN2 COL4A1 CD151 COL12A1 ITGB5 ITGAV CD47 HSPG2 COL13A1 COL9A2 COL5A1 LAMB2 ITGB3 HTRA1 TGFB2 CAPNS1 PLEC TGFB1 HAS2 LAMC2 ADAM19 NPNT ITGB1 COL8A1 COL17A1 VCAN GAS6 SERPINE1 LOXL1 MFAP2 BMP1 SERPINH1 FBN1 ITGB4 COL1A2 SPARC LAMB3 MMP14 NID2 FN1 THBS1 PDGFB ITGA2 ADAM8
Column: pbio.3001378.s006.xlsx-Sheet1-Supplementary_Table_2_Extracellular_matrix_and_hemidesmosome_genes_downregulated_upon_HNRNPL_depletion
Caption: were down-regulated in HNRNPLi cells including ECM organization and hemidesmosome assembly genes (Fig 2E, **S2 Table**)  ECM and hemidesmosome genes down-regulated upon HNRNPL depletion.List of the 69 ECM and hemidesmosome genes that are decreased in expression upon HNRNPL knockdown. ECM, extracellular matrix; HNRNPL, heterogeneous nuclear ribonucleoprotein L.(XLSX)  Click here for additional data file

Genes (26): HNRNPF FLG DHFR IVL FN1 ABCA12 HNRNPH2 LAMB3 LCE3D TP63 RPL32 HNRNPL LAMC2 ITGA5 ITGA6 ITGAV LAMA3 ZNF750 ITGB4 ITGA3 ITGB6 GRHL3 KRT1 HNRNPH1 ITGB1 PGK1
Column: pbio.3001378.s009.xlsx-Primer_sequences-RT-qPCR_Primers
Caption: All relevant data are within the paper and its Supporting Information files (**S1 Data**)  Primary data for Figs 1–4 and S1–S4 Figs.(XLSX)  Click here for additional data file

Genes (7): GRHL3 FLG KRT1 LCE3D ABCA12 ZNF750 IVL
Column: pbio.3001378.s009.xlsx-Figure_1-CTLi
Caption: All relevant data are within the paper and its Supporting Information files (**S1 Data**)  Primary data for Figs 1–4 and S1–S4 Figs.(XLSX)  Click here for additional data file

Genes (1165): GAB2 CLIC3 PLSCR1 CITED4 EBP IL1B GLT8D2 ARL4C P2RX7 NPNT CARD18 CORO1A PPIF NIBAN1 VASN ZNF16 LSS IFITM3 PALM2AKAP2 LHFPL6 SACK1A SYNPO2 FRAT1 SAMD10 FOXM1 EPB41L2 IMPA2 TXNIP DDI2 SEMA4F C1QTNF1 ATP13A2 SLC7A11 PKP2 ANO1 PCMTD1 LGALS9B PLD3 PLA2G4E CSMD2 NLRX1 TNS4 SLC10A5 CITED2 TRIM21 KLF4 COL22A1 CDCA7L ATL3 S100A13 ELF3 LIPM GPR161 LIMA1 SH2D2A GPR143 CNKSR3 VAV3 MKNK2 NME4 POU3F1 CPAP ABLIM1 FOSL1 CTSZ XK ATF3 TMEM45A LAMB3 MT2A LAMB4 EXT1 GNB4 C2CD2 WFDC5 TCAF2 LRRC37B SLC4A3 BBC3 PLEK2 ZBTB7C PSMD2 NECTIN1 ATP9A DAPK1 GAS7 VSIG10L P4HA3 NCOA2 TSPAN1 TIPE3 QPRT RAB38 MAML3 SERPINB3 SYNE1 MCUR1 EFNA5 ARAP2 NEXN CLCN5 MYH14 TMEM8B SLC8A1 NAV2 SLIT2 DNAH5 SMARCD3 PIMREG CDH11 DIAPH3 ST8SIA1 AKR1B10 ADM2 SACK1C TPM4 CYP4F12 PRSS8 MICAL1 EPHB3 ACOT9 ATP2C2 PLCB3 PPP1R18 PLA2G4B FN1 DUOX2 NFIL3 SMIM5 FAM219B LCN2 C12orf75 TMC6 NACAD TMEM253 ENG DDIT3 ARPC1B CNN2 YPEL3 NEBL PARP14 ADM NPAS1 SDF2L1 PPM1D SEMA4D KCNIP3 HEY1 SLC45A3 KLHL5 IQGAP3 CYP1B1 CRYAB RNF227 CATSPERG HSPB1 L3MBTL3 ABCG1 ITGA6 USH1G CCND1 ADAMTS6 MSANTD3-TMEFF1 HSPA5 FOSL2 OAS2 EVPL KCNC3 THAP2 OASL SMYD2 PAG1 PDIA4 MAP1LC3B TRIM29 RAB34 HSP90B1 CSRP1 ECT2 MYH9 TLE3 EEIG1 ETS2 PXDN MAGED2 ARSB GPR75 KLK9 ALOX12B CCSAP ACSL4 RAB25 SPTLC3 RNF208 FDPS MSH6 ACSM3 CYB5R5 LTBP2 ST3GAL4 SBSN CIBAR1 POU2F2 BCL2L11 DDIT4 SERPINH1 DUSP4 NPIPB6 BAG1 BNIP3L SLC2A6 P4HTM IFITM1 TUT7 AKT3 FOXD1 BLNK ELOVL7 S100P NAB2 PARP12 ANTXR2 STK32B RORA KIAA1586 TZMP1 CALM2 P2RY11 CLCN3 PDIA3 HID1 ATG14 LMOD3 CEACAM1 TUBB NLRC5 RBPMS IFIT1 IGFBP3 LGALS3BP CSNK2A2 RELL1 EMP3 STX1A WDR76 IFT57 SGPP2 NOTCH3 TSLIG3A SBK1 ADGRG1 RAB43 FIBIN FAM89A MORN3 ACAT2 REXO5 LMCD1 SYTL2 KRT77 MAP3K8 FLVCR2 ILK ZBTB16 SOX2 CNN3 ERO1B TSHZ2 CYFIP2 ETS1 CRLF1 C11orf71 KIAA0040 KLK12 FLG TXNRD1 RFLNB KIF23 SLC39A13 CEBPD RAB27B CYP4F22 NUDT15 MYBL1 SRPX HOMER3 DGAT2 ZSCAN16 TFPI2 NOG CLCA2 IFNAR2 TRIM73 ITGB6 VIM BACE2 H2BC21 RABL2A ZNF704 FHL1 CD36 TTC39B RBMS2 RAD9A SH3TC1 ACTR1A GJC1 PHTF1 TMEM79 SPOCD1 ATP6V1B2 HBP1 S100A9 SLC39A10 OLFML2A VDR ZNF69 CAMK1D SAMHD1 SCFD2 UPK3BL1 ZNF750 LAMB1 LGALS1 IL6ST TMEM125 ANLN FANCE HS3ST2 DLX5 KRT1 SNX7 NKX1-2 FGF5 RAB24 INSYN2B ARHGAP25 HYI CDKN3 ALDH1B1 DDX60L COBLL1 RNF128 BTG1 TM7SF2 CLDND1 EZH1 ACSL1 PALMD RGMA SACK1E MMP19 STX2 MPDZ ANO6 ARL5A MCCC1 ZNF425 ATOSA AFAP1L2 NKAPL ANXA5 JMY VAMP5 CLIP1 HEPHL1 BCAR3 CREBRF MTCL2 SCNN1G IRX5 IMPDH1 TBC1D1 CMTM7 EXPH5 POU2F3 EPHB6 LURAP1L NRP1 ZNF770 AIDA ARRDC3 TCP11L2 XKRX FTL DLX3 PSAPL1 SYBU PNPLA2 SMS PHYHIP ARL4A NTM VEGFA AKR1C1 RHBDL1 ETV4 PGLYRP3 IFIH1 TMPRSS4 GHR GINS2 NFATC2 FSTL4 ARHGEF37 LIG1 CHP2 CTSD SH3BGR TBCD PIM3 PRRG4 ILDR1 GK SPTSSB IRAK2 TAGLN2 FOXL2 MUC1 BBOX1 KNL1 ITGA2 IL20RA FGFR4 IRAG1 CLMP GALNT2 ALDH8A1 PTHLH CNKSR2 ISG15 DCBLD2 CTNNAL1 IL27RA BST1 INF2 MREG NT5DC3 FADS2 KCNJ15 P4HA2 ACTN1 SIRT7 MCOLN1 MUC20 PLA2G4F NF2 BCO2 SULT2B1 MAB21L3 CD276 S100A8 NUDT18 NECTIN4 CAMSAP3 TTC39A RDH16 NOD2 ADAMTS17 SULF1 ITPRIPL2 MLPH FOXRED2 MARCHF4 MX1 ANXA9 PNLIPRP3 TUBB6 DUSP6 SHROOM1 RRAD YWHAH RAB9A B3GALT4 ITGB5 WHR1 RAD51AP2 AQP11 PLEKHO1 ITGA5 NPTXR L1TD1 THRB RTKN RGS16 C18orf54 GCLC DNAH1 CARD14 CBX3 CRABP2 CXCL14 TBX19 RBMS3 IL32 TSPAN4 RAB42 VCL TDRD7 MINDY1 RNF223 LMO4 SUN2 HMGB3 NEDD4L IER3 PGAP6 PLAT ELFN2 RDH12 GALNT14 STRC SIX4 TEC SERTAD4 CASZ1 SCNN1B PLEKHG1 PHF19 NWD2 DPYSL2 FAP CD1D CMKLR2 DSG1 COXFA4L2 TREX2 TMEM255B OTUD1 NAV1 ANK3 POR SLC30A1 MMP2 IFIT5 PKN3 UHRF1 RHOBTB1 TAGLN TEAD2 LRRC49 CDHR2 KATNAL2 UBL3 AEBP1 TMEM98 DSCAM PLLP NEURL1B MATN3 MST1 RHOV DENND1C CAMK2D ANXA2 SPHK1 SLC39A11 IRS2 ATP8A2 TGIF2 TSLP IKBKE CHAC1 TRIP13 ST8SIA2 DPY19L1 SACK1D RHPN1 LAMA3 BLVRA SERPINB4 ANO8 AMY2B RAB39B ESYT3 GAREM1 TRIM14 KCNQ5 MTFP1 HRNR IKBIP NUPR1 RNF225 ACER3 ETFDH DYSF SERPINE1 TUBA1A MX2 AADACL2 ANXA3 SLIT3 DIXDC1 FNDC4 RGS5 STAT1 CLDN1 UGT1A7 SLC25A45 DEPDC1 ARHGAP32 GDF15 NUP35 SEPTIN3 TGFB2 ZNF431 ZNF396 NSD2 FABP5 AMIGO2 RAB3B RIPOR1 KLHL24 FNIP2 BCAR1 DUSP28 SH2D3C DUOXA1 CDCA3 C20orf204 POLQ EEF1A2 MFNG H4C8 TMPRSS13 FAM43A DLC1 ATP11C BNIPL HES2 MVP HNRNPL GNAI1 DENND2C SLC37A1 MYL12A RAET1G NHERF2 ISY1-RAB43 STOX2 NOP53 DSC1 KRT8 FCRLA KIF3C TNFRSF12A SLURP2 PGM2L1 OSBPL2 EPPK1 RAI14 SLC67A1 MYADM DENND2B ACKR2 ULK1 NREP PADI3 PDIA6 NUDT4 ITIH4 RPS6KA2 PNRC1 FHOD1 S1PR1 SP110 USP2 TCF3 BRIP1 JMJD7 VEGFC PDZK1IP1 NCEH1 GEN1 SIPA1L2 CA2 PFKFB3 EVA1A CAPN2 SCYL3 PER1 DPYD PLAG1 DBP NTN5 ASS1 KRT16 ZNF546 TGFBR2 CIP2A CDK14 SHANK3 KDM3A FXYD5 CNTNAP1 PGLYRP4 IDH1 TCEAL3 IFIT3 CARD11 ZFP36 KLHL31 MAP1LC3A VCAN POMGNT1 MARCKSL1 TENT5A LRRC3 ASCL2 ALDH5A1 PRKCQ ADAP2 CFAP70 RAB10 TTL PPP1R3G KRT15 FLNB MST1R LGALS7B COLGALT1 PARD6A KLF5 KIF24 FBXO15 ALDH3B2 MYO1C CREG1 SCNN1D RANBP9 CBR3 WSB1 TMEM38A OAS3 SDR9C7 KIF5A SERPINE2 TMEM97 RIC3 NKPD1 GLIPR1 AVPI1 FCMR LRRN4CL TPM1 TET2 NDRG2 TET3 C11orf52 YPEL5 RASEF HSBP1L1 MAP1S LAMB2 TOMM34 SH2B3 AXL DERL3 FOXO4 ABCA12 DLGAP5 EPSTI1 ZNF333 MTHFR SSR3 ABCC2 CTSH VAV2 PLEKHG4 SLC19A3 ZNF239 LY6D IFI44 CCNB2 MUC15 UNC5B KCTD11 SPINK5 AKR1C3 PXK MECOM DCTPP1 FABP3 TNFRSF6B BICDL1 BRME1 S100A3 YPEL2 ATP10B PLXDC2 ANPEP GATA3 CENPI HOOK1 PARP9 ACER1 C4B_2 TUBA1B POLE2 ITGB4 EIF2AK2 SMURF2 CBX4 MXD1 ZDHHC2 DAPK2 PPP1R15A DDX60 DMKN RXRA CCND3 PARK7 ATP6V1E2 TSPYL5 CDH24 NUDT4B IRX3 INHBA JPH2 LYPD6B IFRD1 CENPK H2AC8 FGD3 CPEB3 SLC6A9 ESPN FAXC PIK3CD SPRR1A BUB1 SERPINB13 SEPTIN11 CCBE1 INSR ELOVL6 MAFA FERMT1 SAMD4A TSLIG3C HINT3 SLC22A3 DCN ARMC5 PEX5L PPFIBP2 CALCOCO1 CFAP92 FAM151B HELLS FNIP1 RGL1 H2BC5 H2AJ CERS3 LY6G6C CRELD1 TPCN2 CD47 ZBED2 HDAC5 EVPLL COL4A1 ANTXR1 KRT78 CDHR1 LARGE2 IDNK LY6E PML PIK3C2B SFR1 COL4A2 ARHGAP18 PDCD1LG2 EPHA4 CMTM4 AHR PGPEP1 ZFTA MFSD2A KLF3 COL12A1 ETV5 FANCM KLF2 KLF12 RECQL TUBE1 TCHH PRC1 STARD8 BHLHE41 ITGB1 CYP27C1 BCL6 CD59 SHISA5 TTYH3 NCAPG2 KRT6C RHOC PAQR4 GULP1 NEK5 TMEM184A CHRNA5 SRRM3 DAB2 NT5E C1orf210 CAP1 DEGS2 TGM2 LIMD2 NUDCD1 KAZALD1 THBS1 ESRP1 SMOC1 MARVELD1 C15orf62 CES4A LPCAT1 SCLT1 S1PR3 FRMPD1 ANXA6 EIF4EBP3 RIGI ZNF862 CPNE2 KRT10 BATF2 CALR LRRC8C L3MBTL4 MTHFD1 THEM5 GABRE FHOD3 KRTDAP PKM ITGA3 IFITM10 HERC6 BICDL2 CEBPA LRRC20 DTL BEX2 NUF2 DUSP8 ERN1 FJX1 G0S2 PLEC WNT7A FMNL3 IFITM2 PCMTD2 NR4A1 KLRG2 PBK HECA CHST8 HMGCS1 SLC22A23 SHC2 NEGR1 DBN1 LNX1 MPP7 ADAM8 SPRED1 ACAP2 TMEM45B ZBED3 GEM TSGA10 TBL1X GSE1 PAQR7 FNDC10 GPNMB LAMC2 RRM2 KCNK7 CD86 CCDC18 LRP8 HMGA2 ZFP37 ASPH NAV3 PSAP SDR42E1 BIN1 METRNL SDCBP2 ST3GAL1 CMPK2 IGFBP7 FEZ1 SSBP2 ULK3 RAPGEF3 ZNF608 DAZAP1 DUOX1 TMEM80 KDM7A SDK1 THOP1 BIRC5 PDLIM7 FOXN1 EPHX3 DTX3L PLEKHF1 CASP14 CDKN2B CXXC5 MICB PDPN CCDC24 IFI35 TRPV1 ACO1 SLC35B4 CELSR1 RAC2 CDKN1C SERPINF1 ASAP2 ACTB AKR1C2 DNAJC6 CTNNB1 KLHDC7B KLHL23 SPRR1B CHRNB1 FDFT1 PRSS27 PRR5L ANKRD22 MMP10 CRB3 MXI1 TINAGL1 SMIM14 SLC35F3 LCE1B SLC46A3 MAMDC2 SACS SPARC SMARCA1 ITSN1 SEMA3A CUEDC1 FLCN UBASH3B CYP27B1 CALD1 CTH TOM1 COL13A1 RND1 AJAP1 TUSC3 BKGD FSTL1 ABHD6 SESN2 CCNJL HPRT1 ZNF578 OVOL1 VOPP1 MAFB EDN2 OAT LIPH CDH26 EGLN3 FAM110B MSRB3 MSN GGT6 CEP55 P2RY1 BCDIN3D GRHL1 DEFB1 ACOT7 FARP1 MAP4K4 KLK7 SH2D5 CCDC88A CEBPB C4B TTC38 THAP8 DLX6 DOCK4 DOCK5 DKK1 LYPD3 ARHGEF40 SNAI2 EEPD1 RWDD2A FOXQ1 GRAMD1C SMPDL3A CIMAP3 SLFN11 IL6R FOXL1 RAPGEFL1 BARX2 BPIFC SNX10 TAFA2 MVD USP18 MAPK8IP2 CRYBG2 CAV1 CCNYL1 JUP MGAT5B RUNX1 ARL4D OCLN PTAFR XAF1 MAF CCDC30 H2AC6 ABTB3 UROD KRT18 CD55 TESK2 S100A10 ORAI3 GBP2 KLHDC8B TGFB1I1 FBXO32 HEG1 CYSRT1 GRHL3 ITPRIP KLK11 FAM111B SYDE1 MELTF MANSC1 TTC22
Column: pbio.3001378.s009.xlsx-Figure_2D-Unnamed_0
Caption: All relevant data are within the paper and its Supporting Information files (**S1 Data**)  Primary data for Figs 1–4 and S1–S4 Figs.(XLSX)  Click here for additional data file

Genes (10): ITGA5 LAMB3 ITGB6 LAMA3 ITGA6 ITGB4 ITGAV ITGB1 FN1 LAMC2
Column: pbio.3001378.s009.xlsx-Figure_2F-Unnamed_1
Caption: All relevant data are within the paper and its Supporting Information files (**S1 Data**)  Primary data for Figs 1–4 and S1–S4 Figs.(XLSX)  Click here for additional data file

Genes (148): METRNL BBC3 KDM7A RAPGEF4 EPS8L1 ETS2 HSPB1 HMCN2 TRIB1 IFITM10 GTF2IRD1 MAF ALOXE3 CD55 PRDM1 MKNK2 ELL TBC1D3C TRIB3 IFFO2 SPTLC3 RORA SDR9C7 CXXC5 CYP1A1 DEFB1 GAS7 STK40 FTL TTC22 CKB DDIT4 NFATC2 CAMK2D SOX2 SLC19A3 AP3B2 TNFRSF19 EEIG1 MED12L PCSK6 ESYT3 SPRY1 ABCG4 NR4A2 DUSP1 DCN KAZALD1 GDF5 CCSAP FAM241A GSE1 ATP12A GATA3 TMTC1 P2RY11 EPPK1 UGCG HIF1A EGLN3 HECTD1 CDKN2B C17orf107 LRRC20 FRMD4B GPR15LG PRMT8 RYBP HMGCR ZNF114 CBX4 NPR2 C1orf116 ABHD16B TUG1 JUN STARD8 SH3BGR TOB1 RAET1E ADAMTS17 NPAS1 FOXC1 PRKCH JUP RAB24 RASGEF1B NANOS1 TTC39A CD68 CAMK1D SOWAHC PIM1 LRRC37B LRRC24 CRY2 ERV3-1 KRT80 ZNF608 KCTD11 EPHA4 AKIRIN2 CEBPD GRHL3 B3GALT4 KLF4 PPFIA3 RINL TET3 DLX3 JUNB FAM131A UPP1 CYP26B1 EDN2 AKTIP KIF21B TRIM29 HMOX1 S1PR4 PELI1 PLAC8 RNF225 RPS6KA2 TPPP MPP7 PYGM EIF4EBP3 MYO15B ZBTB7A TRIM17 NOP53 GADD45B LRRN4CL NOD2 ARHGEF37 PAPPA2 KDM6B BCAM RND3 RCC2 VEGFA ADGRG1 ARHGAP40 SEMA4D PAX5 ALDH8A1 SH2D3C
Column: pbio.3001378.s009.xlsx-Figure_3D-Figure_3D
Caption: All relevant data are within the paper and its Supporting Information files (**S1 Data**)  Primary data for Figs 1–4 and S1–S4 Figs.(XLSX)  Click here for additional data file

Genes (211): NUCKS1 RALA MICAL1 ANO1 CDK5R1 FARP1 SMOC1 MMP24OS CDH13 TUBA1B MSRB3 AGRN THBS1 TPM4 INHBA GAS6 CD99 ZBTB10 LAMB3 NOG TMC6 LAMA3 DOCK5 MACIR PSMB5 SH3TC1 NFATC4 SAMD14 BNC1 SLC2A6 ACTN1 PRR5L MYOF ETV4 TPM1 MYH9 A4GALT SLC35F3 DLC1 PDGFB INPP5A PXDN FOXD1 FLNB DYSF ARL4C ARPC1B RNPEPL1 GALNT3 KRT8 TCF3 CHSY3 NCAPG2 SMAD6 PCDH7 MMP14 PLEC PLAU ASAP2 JPH2 LAMC2 COL22A1 LIMD2 RUNX1 ZNF827 NETO1 NTM KIF23 ELFN2 CCND1 ZFP36L2 PCBP4 SPHK1 CFL2 PLOD2 TMEM255B NOX5 HSPA5 HEG1 HMGCS1 CDHR1 LGALS3BP ARPC1A CTSZ CLSTN2 PTMS HS3ST2 SACS ADAMTS9 GINS2 SLC1A3 IL1A VEGFC CDH11 EFEMP1 PGPEP1 CDC14C NMNAT2 ITGB4 DIXDC1 AXL SH2B3 PSEN2 FHL3 NOL4L S100A11 MFSD2A LHFPL6 IER3 RGL2 TNS4 GPRIN1 TCTN2 IL15 TMCO4 FHOD1 RIPOR1 DYNLT2B HMGA2 SDC3 SCD HSH2D FZD2 TFCP2L1 RNF180 MACF1 C2CD2 MFAP5 RIMS2 NT5E TMEM92 PKN3 ANXA2 SPARC OAS2 ZFTA CAV2 CAVIN3 BOC TRPM2 PKM ARHGAP18 ACTB SLMAP CALD1 THBS2 KIAA1549L KCNMB4 CPNE2 PHACTR3 CAV1 ADAMTS1 CCBE1 BOK DUSP6 MFAP2 BCAR3 SYDE1 MECOM TRABD2B PDE2A LRRC4 KLHL5 CMTM7 FGF1 DSCAM PARP10 TUBB6 PTHLH ANK1 VAV2 MAST1 S100A10 EPHB2 SLC39A10 SNAI2 ALDH1A3 PODXL SDK1 EVA1A FAM78A MSMO1 ST3GAL1 FOSL1 ITGA3 FN1 MFNG TNFRSF1A ADIRF SLIT3 CD151 FCMR CDCA7L SLC37A1 NPY4R2 TSKU WDPCP MT2A SSX2IP TNFRSF12A RASA3 PLD5 CCND3 TACC1 PARP12 CARS2 SUN2 ORAI3 COL17A1 ERVMER34-1 WNT7A
Column: pbio.3001378.s009.xlsx-Figure_3D-Unnamed_9
Caption: All relevant data are within the paper and its Supporting Information files (**S1 Data**)  Primary data for Figs 1–4 and S1–S4 Figs.(XLSX)  Click here for additional data file

Genes (6): ZNF750 KRT1 FLG IVL LCE3D GRHL3
Column: pbio.3001378.s009.xlsx-SFIG1-Unnamed_1
Caption: All relevant data are within the paper and its Supporting Information files (**S1 Data**)  Primary data for Figs 1–4 and S1–S4 Figs.(XLSX)  Click here for additional data file

Genes (7): ITGB4 ITGA3 TP63 DHFR ITGB1 LAMB3 PGK1
Column: pbio.3001378.s009.xlsx-SFIG3C-Unnamed_0
Caption: All relevant data are within the paper and its Supporting Information files (**S1 Data**)  Primary data for Figs 1–4 and S1–S4 Figs.(XLSX)  Click here for additional data file

Genes (111): CTSZ C2CD2 NUCKS1 HSPA5 ARPC1B NTM MYH9 CDH13 THBS1 GALNT3 MSMO1 TSKU ORAI3 DLC1 CAV2 PLD5 PXDN SH2B3 DIXDC1 BCAR3 LAMC2 ASAP2 GAS6 COL22A1 PRR5L SLC35F3 PLAU S100A10 TNFRSF1A TPM1 SUN2 DYNLT2B PCDH7 CAV1 MFNG DUSP6 ITGB4 S100A11 MFSD2A MICAL1 SYDE1 NT5E SLC39A10 FHOD1 LAMA3 LGALS3BP SDC3 RUNX1 VEGFC PTHLH MYOF SCD DOCK5 ALDH1A3 ARHGAP18 SPARC LIMD2 ARPC1A SLC2A6 HEG1 BOK KIF23 MMP14 CALD1 ETV4 SACS OAS2 JPH2 FOSL1 COL17A1 PHACTR3 HMGCS1 RASA3 TUBB6 ANXA2 TNS4 CCND3 CCND1 PKN3 BNC1 HMGA2 FN1 WNT7A TFCP2L1 RALA TPM4 TCF3 VAV2 IL1A MFAP2 LAMB3 FLNB MFAP5 PCBP4 PARP12 TMC6 ACTN1 PTMS AGRN PDGFB KRT8 SH3TC1 SMOC1 ITGA3 AXL INHBA SLMAP FHL3 THBS2 ARL4C CMTM7
Column: pbio.3001378.s009.xlsx-SFIG4B-SFIG4B
Caption: All relevant data are within the paper and its Supporting Information files (**S1 Data**)  Primary data for Figs 1–4 and S1–S4 Figs.(XLSX)  Click here for additional data file

Paper: PMC8452081 (part 2 of 3)
